Paper: PMC12410129
Source: Rummagene, which extracts columns of genes from supplementary tables. Genes are given as human symbols even where the study used another organism, and not in the table's order.

Column: IJU-32-1257-s005.docx-1-Gene
Genes (7): COPB1 DLAT FRMD3 GALNT12 MGAT4B POLR1B RADX
